Source: Rummagene, which extracts columns of genes from supplementary tables. Genes are given as human symbols even where the study used another organism, and not in the table's order.

Genes (8): CYP1A2 CYP2A6 CYP2B6 CYP2C19 CYP2C8 CYP2C9 CYP2D6 CYP2E1
Column: CTS-17-e70028-s001.docx-0-Enzyme

Genes (6): CYP1A2 CYP2B6 CYP2C19 CYP2C9 CYP2E1 CYP3A4
Column: CTS-17-e70028-s001.docx-6-CYP_enzyme

Paper: PMC11407298
